Paper: PMC11426094
Gene lists read by software from the paper's tables and supplementary files (Rummagene). Names were converted to human gene symbols, whatever the organism studied; row order is not kept.

Column: 12711_2024_Article_935.nxml-Table_2-Candidate_gene
Genes (10): CCND3 NCKAP1L CHST8 AAAS PEPD DSC3 ATF7 PLXNC1 AGMO SUPT3H

Column: 12711_2024_935_MOESM2_ESM.xlsx-S2-Candidate_gene
Genes (22): NPHS1 CHST8 CCND3 RUNX2 SLC44A3 HDAC9 CCDC18 AAAS DNTTIP2 PEPD AGMO SUPT3H NCKAP1L ATF7 PLXNC1 AP1G1 PHACTR2 RRP12 DSC3 EVI5 SELENOF SLC6A13

Column: 12711_2024_935_MOESM2_ESM.xlsx-12SNPs-Candidate_gene
Genes (8): AAAS PLXNC1 CHST8 NCKAP1L ATF7 DSC3 SUPT3H PEPD

Column: 12711_2024_935_MOESM3_ESM.xlsx-S3-Gene_symbol
Genes (33): PLXNC1 PLEKHA5 ATF7 CEBPA GHR THBS1 SHROOM3 CEBPG DSC3 ST8SIA1 RUNX2 PLCB2 SUPT3H AAAS SLC4A4 SPRED1 GC SLC15A5 EIF4B PEPD NPFFR2 C6 KRT18 CCND3 RASGRP1 CHST8 DGAT1 MGST1 LAPTM4A SDC1 KCNJ8 LDHB STK35

Column: 12711_2024_935_MOESM5_ESM.xlsx-S4-Candidate_gene
Genes (11): PEPD CHST8 CCND3 MYG1 TNS2 SUPT3H DSC3 AAAS BYSL RUNX2 ATF7
